Paper: PMC8781972
Source: Rummagene, which extracts columns of genes from supplementary tables. Genes are given as human symbols even where the study used another organism, and not in the table's order.

Column: nanomaterials-12-00283.nxml--Compound_Abbreviation; nanomaterials-12-00283.nxml--Material
Caption: shown in Figure 8. The Tm, Trc, Tc, and Xc values are summarized in **Table 5**  The melting temperature (Tm), re-cooling temperature (Trc), crystallization temperature (Tc) and degree of crystallinity (Xc) of PBS and its compounds. Data are means ± standard deviations (n = 3)PBSC1C3C5C7C10S1S3S5S7S10
Genes (6): C12orf57, C3, C5, C7, PSMD1, RPS5
